Paper: PMC10730087 (part 4 of 4)
Source: Rummagene, which extracts columns of genes from supplementary tables. Genes are given as human symbols even where the study used another organism, and not in the table's order.

Column: develop-150-201899-Dataset2.xlsx-CM_v_CP_CM_up-ext_gene
Caption: Click here for additional data file
Genes (1387): AASS, ABCD4, ABHD12B, ABHD17B, ABTB3, ACAT1, ACAT2, ACOT7, ACOXL, ACSS3, ACTG2, ADA, ADAM12, ADAM23, ADAMTS20, ADAMTS4, ADCY1, ADCY2, ADCY5, ADD2, ADGRB1, ADGRL1, ADGRV1, ADISSP, ADRA2C, ADSL, AFAP1L1, AGAP1, AGPAT5, AGTRAP, AIFM3, AKR1B1, ALDH16A1, ALDH1A3, ALDH1B1, ALDOA, ALG1, ALMS1, ALPK1, ALPK2, ALPL, ALS2, AMER3, AMPH, AMT, ANGPT2, ANKHD1, ANKRD35, ANKRD6, ANOS1, ANP32E, ANPEP, AOX1, AP1S2, AP2B1, AP3B2, APC, APCDD1L, APLNR, APOBEC3B, APOO, APP, APRT, ARAP1, ARAP3, ARHGAP11A, ARHGAP24, ARHGAP39, ARHGAP40, ARHGEF19, ARID3A, ARPC1B, ARSI, ASL, ASS1, ASXL1, ATAD3B, ATCAY, ATP1A2, ATP2A2, ATP8A1, ATXN3, ATXN7L1, B3GALNT1, B3GALT5, B3GAT1, B3GAT2, B3GLCT, B3GNT7, BACE2, BAG2, BCAR3, BCCIP, BCL11A, BCL2L12, BCL7C, BCLAF1, BCOR, BEND3, BEX2, BFAR, BICDL1, BLM, BMPER, BOLA3, BORCS8, BPTF, BRCA1, BRCA2, BRDT, BRI3BP, BRINP1, BRIP1, BRIX1, BRSK2, BUB1, BUB1B, BZW1, C10orf71, C13orf42, C14orf132, C1QBP, C1QTNF1, C5orf63, C6orf132, C8orf58, C8orf88, CA11, CABLES1, CACHD1, CACNA1B, CACNA1G, CACNA2D2, CADM2, CADPS2, CALB1, CALM1, CAMK1D, CAMK2N2, CAMKK2, CAMKV, CAPN13, CAPN15, CAPN9, CARMIL2, CASP9, CAST, CAV1, CAVIN3, CAVIN4, CBLN1, CBR1, CBX3, CBX5, CC2D1B, CCDC138, CCDC150, CCDC152, CCDC160, CCDC77, CCDC88A, CCDC90B, CCKBR, CCM2L, CCNB1, CCND1, CD109, CD177, CD1D, CD40, CD63, CD9, CD99L2, CDA, CDC123, CDC20, CDC6, CDC7, CDCA2, CDCA7, CDCA8, CDH11, CDH18, CDH22, CDH23, CDH24, CDH4, CDH8, CDHR1, CDK5R1, CDS2, CDYL, CECR2, CELF1, CELF2, CENPI, CENPS, CENPU, CENPV, CEP135, CEP55, CEP85, CER1, CFAP298, CFAP95, CFC1, CHAC2, CHEK1, CHEK2, CHGA, CHGB, CHLSN, CHRM4, CHRNA3, CHRNA5, CHRNB4, CHST2, CHST4, CHST6, CHTOP, CIP2A, CIROP, CKAP2, CKM, CKMT1A, CKMT1B, CKS1B, CLIP1, CLIP2, CLN6, CLN8, CLSPN, CNDP2, CNGA4, CNKSR3, CNNM1, CNOT1, CNPY4, CNTFR, CNTLN, CNTNAP2, CNTNAP3B, COL13A1, COL23A1, COL24A1, COL4A3, COL4A4, COL5A3, COL6A1, COL6A3, COL9A1, COL9A2, COMMD4, COP1, COQ8A, CPLX2, CPO, CPT1A, CPT1C, CPVL, CR1L, CRABP1, CRABP2, CRELD2, CRIPTO, CRIPTO3, CRMP1, CSNK2A1, CSPG5, CST1, CTNNB1, CTPS1, CTSA, CTSC, CTSK, CTXN1, CUZD1, CXCL12, CXCL3, CXCL5, CXXC5, CYCS, CYGB, CYP11A1, CYP1B1, CYP26A1, DAB2, DACH1, DAXX, DAZAP1, DBF4, DCLK1, DCUN1D1, DCUN1D4, DDIAS, DDX11, DDX39B, DDX42, DDX46, DEDD2, DEPDC1B, DEPDC5, DEPDC7, DGKI, DGUOK, DHCR24, DHFR, DIPK2A, DIRAS1, DIS3L, DISP3, DKK3, DLGAP4, DLGAP5, DLL3, DMAC2, DMBX1, DMRTA2, DNA2, DNAAF4, DNAJB5, DNAJB6, DNMBP, DNMT3B, DOC2B, DPP10, DPP3, DPPA2, DPPA4, DPYSL3, DPYSL4, DRAXIN, DRC9, DRD2, DSCC1, DSEL, DTL, DTWD2, DTX1, E2F7, EBF2, ECM1, ECT2, EDF1, EEF1D, EFCAB7, EFHC1, EFHD2, EFNA3, EFR3A, EGFLAM, EGLN3, EIF1AX, EIF2S1, EIF3K, EIF4E, EIF4H, EIF5A, EIF5AL1, ELMO1, ELN, ELOA, ELP6, EMC10, EMC9, EME2, EMILIN2, EMILIN3, ENHO, ENSA, ENTR1, ENY2, EOGT, EOMES, EPB41L2, EPDR1, EPHB3, ERCC6L, ERI1, ERMN, ESPL1, ETS2, ETV4, ETV5, ETV6, EXOC1L, EXOC7, EXOSC3, EXTL2, EZH2, F13A1, F8A1, FABP5, FABP7, FAM111B, FAM124A, FAM13A, FAM167A, FAM174B, FAM184A, FAM222A, FAM234B, FAM24B, FAM78A, FANCL, FAR2, FBLN2, FBN2, FBXL19, FBXO38, FBXO5, FDPS, FEN1, FGF12, FGF13, FGF17, FGF2, FGF4, FGF8, FGFBP3, FHOD1, FIBP, FIRRM, FKBP3, FKBP5, FLNA, FLT1, FLT3, FLT4, FLVCR1, FLVCR2, FMN2, FN1, FNDC4, FNIP2, FOXC2, FOXD3, FOXI2, FOXM1, FREM3, FRMD8, FSTL4, FSTL5, FXN, GABBR2, GABRA3, GABRB2, GABRB3, GABRE, GABRP, GABRQ, GAD1, GAL, GAL3ST3, GALNS, GALNT13, GALNT17, GALNT18, GAPDH, GART, GAS2L1, GCDH, GCH1, GCNT2, GCSH, GDAP1, GDF3, GFPT2, GFUS, GGA1, GINS1, GINS3, GINS4, GJA1, GLB1L2, GLB1L3, GLIS1, GLP1R, GLRX3, GLT1D1, GMNN, GMPR2, GNA14, GNAO1, GNAS, GNAZ, GNG4, GNG7, GNPNAT1, GPATCH4, GPC4, GPR151, GPR153, GPR176, GPR3, GPR55, GPRC5B, GPRIN1, GPSM2, GPX3, GPX7, GREM1, GRID2, GRIK3, GRIN2B, GRM2, GRM3, GRM4, GRPR, GSC, GSTM2, GSTO2, GUCY2C, GYG1, GYPA, GYPB, GYPE, H2BC12, H2BC9, HACD3, HAS2, HCN1, HDGF, HDHD5, HDLBP, HELLS, HHIPL2, HHLA1, HK2, HLX, HMGA1, HMGB1, HMGB3, HMGN1, HMGN2, HMGN5, HMMR, HNMT, HNRNPA2B1, HNRNPC, HNRNPD, HNRNPDL, HNRNPF, HNRNPH1, HNRNPL, HNRNPM, HNRNPR, HOGA1, HPS3, HRH2, HS3ST4, HSBP1, HSD11B2, HSPA12A, HSPE1, HSPH1, HTR1D, HTR3A, HVCN1, ICOSLG, IDH1, IDO1, IFI30, IFIT2, IFITM1, IFT70A, IGFBPL1, IGSF9, IKBKE, IL17RD, IL23A, IL34, ILF3, INSRR, INTS13, IP6K2, IPO4, IRS4, IRX1, IRX2, IRX3, ITGA5, ITGA9, ITPA, ITPK1, ITPR2, JADE2, JAG1, JAKMIP1, JAKMIP2, JARID2, JPH4, JPT1, JPT2, KANK2, KATNAL1, KATNB1, KBTBD4, KCNA1, KCNA5, KCNB1, KCND2, KCNE3, KCNG1, KCNJ12, KCNJ5, KCNJ6, KCNK5, KCNMB4, KCNN1, KCNQ2, KCP, KCTD14, KEL, KHDRBS1, KIAA0408, KIAA0825, KIAA1549L, KIF15, KIF21B, KIF22, KIF26A, KIF5A, KIRREL2, KIT, KIZ, KLF1, KLF7, KLHDC7A, KLHL14, KLKB1, KLRG2, KMT2A, KNOP1, L1CAM, L1TD1, LAMC3, LARP6, LARP7, LAS1L, LCK, LDAH, LDB2, LDHA, LEFTY1, LEFTY2, LEO1, LGALS12, LHFPL4, LHPP, LHX1, LIPA, LMLN, LMNB1, LPAR4, LRIG1, LRIG3, LRP8, LRR1, LRRC2, LRRC3, LRRC38, LRRC41, LRRC45, LRRK1, LRRN3, LSM6, LTAP1, LZTS1, MACF1, MACROH2A2, MAD2L2, MAFA, MAGEB17, MAGEB3, MAGI2, MAN1C1, MAP1B, MAP2, MAP3K4, MAPK10, MAPK8IP1, MAPKAP1, MAST1, MAT2B, MATR3, MCM10, MCM4, MCM6, MCM8, MDGA2, MDN1, MED18, MEDAG, MEIOC, MEPCE, MESP1, MESP2, METTL1, METTL25, METTL3, MGAT4C, MGAT5B, MID1IP1, MIS18BP1, MIX23, MIXL1, MKI67, MMP17, MMP25, MN1, MNS1, MOBP, MOCOS, MOK, MORN2, MPHOSPH6, MPP2, MRGPRF, MRPL1, MRPL36, MRPL4, MRPL52, MRPS11, MSANTD2, MSH2, MST1R, MSTO1, MT-ATP6, MT-ATP8, MT-CO3, MT-CYB, MT-ND1, MT-ND2, MTARC1, MTCL1, MTERF3, MTF2, MTG1, MUC4, MYL6, MYO5C, MYORG, MYRFL, MYRIP, N4BP3, NAA15, NABP2, NADSYN1, NAE1, NALF2, NANOG, NANOGP8, NAP1L1, NAP1L2, NAP1L3, NASP, NAV1, NBEA, NBL1, NCAN, NCAPG, NCAPH, NDUFAF8, NDUFB6, NDUFC1, NEBL, NECAB1, NECTIN1, NEFM, NEK2, NEK8, NELFCD, NELL2, NEO1, NETO1, NFASC, NFATC1, NFE2L3, NGFR, NIF3L1, NKAIN1, NKX1-2, NME1, NME5, NMNAT2, NMRK2, NMU, NOP56, NOS1, NOTUM, NOVA1, NOVA2, NPM1, NPM3, NPTN, NPTX2, NQO1, NR0B1, NREP, NRG2, NRG3, NRXN1, NRXN3, NSD1, NSDHL, NTHL1, NTM, NTN1, NTN4, NTRK3, NTS, NUDT10, NUDT15, NUP35, NUP54, NUP85, NUP88, NUSAP1, NXPE3, OAZ1, ODAD2, OIP5, OLFM1, OLFML2A, OR1D2, ORC1, ORC2, OSBPL3, OTUB1, OTUB2, OTUD7A, OTULINL, OTX1, OTX2, P2RY1, PABPC3, PAICS, PAK1, PAPSS2, PAQR4, PARD6A, PARP2, PARPBP, PARVA, PASK, PAX7, PAXIP1, PCBP3, PCDH1, PCDH10, PCDH19, PCDHA3, PCDHB15, PCDHB16, PCDHB3, PCDHGA10, PCDHGA11, PCDHGA3, PCDHGB5, PCED1B, PCGF2, PCLAF, PCMT1, PCSK2, PCSK9, PCTP, PCYT1B, PDE1C, PDE4B, PDE4D, PDE6D, PDF, PDIA4, PDP1, PDSS1, PDZD4, PEX16, PFAS, PGAP4, PGBD2, PGBD5, PGM1, PHC1, PHF14, PHTF1, PIERCE1, PIF1, PIK3R3, PIM2, PIMREG, PIPOX, PKIG, PKM, PLA2G3, PLAAT5, PLAUR, PLBD1, PLBD2, PLCB1, PLCH1, PLEKHB1, PLK1, PLOD2, PLP1, PLPP4, PLPP7, PLPPR1, PLSCR1, PLSCR4, PLXDC2, PLXNA2, PMAIP1, PMM2, PNKP, PNMA2, PODXL2, POGLUT1, POLD2, POLE2, POLR1G, POLR2I, POLR3G, POTEC, POU2AF1, POU2F2, POU5F1, PPARGC1B, PPIA, PPIL2, PPM1E, PPM1J, PPOX, PPP1R14B, PPP1R17, PPP1R1A, PPP1R1B, PPP1R3B, PPP2R1A, PPP2R2B, PPP2R2C, PQBP1, PRDM14, PRELP, PREX1, PREX2, PRKCB, PRKG1, PRKG2, PROB1, PROKR1, PRPF38A, PRR19, PRSS2, PRXL2B, PSEN2, PSIP1, PSKH2, PSMA1, PSMB5, PSMC3, PSME3, PSRC1, PTGES3, PTGR1, PTK7, PTOV1, PTPA, PTPN11, PTPRA, PTPRS, PTPRZ1, PUS7, PUS7L, PXYLP1, QSER1, RAB15, RAB17, RAB38, RAB39A, RAB3C, RAB3IP, RABGAP1L, RAD17, RAD54B, RADIL, RARG, RASGRP1, RASL12, RASSF3, RASSF9, RBCK1, RBFOX1, RBM3, RBM45, RBM47, RC3H2, RCC2, RCHY1, RCOR2, REC8, REEP2, RET, REV3L, RFLNB, RGL3, RGMA, RGS16, RGS8, RHBDL3, RIGI, RIMKLA, RIMS4, RIOX1, RIPPLY1, RND2, RNF130, RNF144B, RNF167, RNF175, RNF20, RNF8, RNLS, RNPS1, ROBO1, RORB, RPL15, RPL17, RPL19, RPL22L1, RPL26, RPL27, RPL30, RPL34, RPL36, RPL39L, RPL5, RPL6, RPL8, RPL9, RPRM, RPS11, RPS14, RPS21, RPS23, RPS24, RPUSD3, RRAS2, RRM2, RRP9, RSPH4A, RSRC2, RTEL1, RTKN2, RTN4R, RTN4RL1, RTN4RL2, RTP1, RUBCNL, RUNX1, RUSC1, S1PR3, SACK1D, SALL1, SALL2, SALL3, SALL4, SAMD11, SAMD3, SAMSN1, SANBR, SAP130, SAP30, SBK1, SCARA5, SCG3, SCGB3A2, SCLY, SCN4A, SCN4B, SCN8A, SDF2L1, SEC11A, SEC11C, SEC14L5, SEMA3A, SEMA3E, SEMA3G, SEMA5B, SENP2, SEPHS1, SEPTIN3, SERPINB3, SERPINB4, SESTD1, SET, SEZ6L2, SFRP1, SFRP2, SGCD, SGO2, SHB, SHISA2, SHISA3, SHISAL1, SHISAL2B, SIN3A, SIN3B, SIX3, SKA3, SKP1, SLC12A8, SLC15A3, SLC16A10, SLC1A2, SLC20A1, SLC24A1, SLC25A12, SLC25A19, SLC25A22, SLC25A39, SLC25A53, SLC26A6, SLC28A2, SLC35E4, SLC39A10, SLC45A3, SLC46A3, SLC52A3, SLC68A1, SLC6A15, SLC8A2, SLC9A9, SLCO3A1, SLF1, SLIRP, SLIT1, SLITRK2, SLITRK5, SMPDL3B, SNAPC2, SNRNP25, SNRPA1, SNRPB, SNRPD3, SNRPN, SNX5, SNX6, SNX7, SOCS1, SORBS1, SORBS2, SOX10, SOX17, SOX2, SOX3, SP5, SPAG16, SPATA6, SPC25, SPDL1, SPIB, SPMIP1, SPOCK3, SPRY1, SPRY4, SRD5A3, SRRM3, SRSF1, SRSF10, SRSF2, SRSF3, SRSF7, SRY, SSBP1, SSTR2, SSU72, SSX4, SSX4B, ST6GALNAC3, ST7L, STAC2, STARD9, STAU2, STC1, STEAP1B, STEAP3, STK25, STK32C, STMN1, STMN2, STMN3, STOX2, STRIP2, STX2, STXBP5L, STYXL1, SUSD5, SUZ12, SYK, SYN3, SYNCRIP, SYNDIG1, SYNGAP1, SYP, SYT3, SYT6, TACC3, TACR3, TAF4B, TBC1D23, TBC1D2B, TBCB, TBR1, TBX6, TBXT, TCF15, TCP1, TCTN2, TDRD3, TEAD2, TEDC2, TENM2, TERF1, TERT, TESPA1, TFDP2, TFPI, TGFA, TGIF1, THAP7, THNSL1, THOC1, THY1, TICRR, TIMP4, TIPIN, TJAP1, TJP2, TLCD3B, TLE1, TMEM121B, TMEM132A, TMEM132B, TMEM132C, TMEM132D, TMEM151B, TMEM74, TMPRSS11E, TMSB15A, TMSB15B, TMX2, TNFRSF11A, TNFRSF11B, TNFSF11, TNFSF14, TNMD, TNNT1, TNPO2, TNPO3, TNR, TNRC6B, TPCN2, TPM1, TPMT, TRA2A, TRAPPC2L, TRDN, TRIB2, TRIM2, TRIM47, TRIOBP, TRMT44, TRPC6, TRPM6, TSC2, TSC22D3, TSKU, TSN, TSPAN7, TTC5, TTC9, TTF2, TTLL6, TUBB2A, TUBB2B, TUBB3, TUNAR, TWIST2, TXNDC17, TXNL4A, U2SURP, UBA5, UBB, UBE2N, UBTF, UBXN10, UBXN6, UCHL1, UFD1, UGT8, UHRF1, UHRF2, UNC13A, UNC80, UNG, UPF3A, URB2, USB1, USH2A, USHBP1, USP14, USP37, USP44, UST, UTP14A, UTP15, UTP20, VANGL1, VASH2, VASN, VENTX, VGLL3, VRTN, VSIG10L, VSNL1, VSTM2L, VWF, WASHC5, WBP1, WDCP, WDR35, WDR4, WDR41, WDR62, WDR75, WDR93, WFDC2, WNT2B, WNT3, WNT3A, WNT8A, WNT9B, WRNIP1, WSCD1, XXYLT1, YBEY, ZBTB17, ZC3HC1, ZDHHC22, ZFHX4, ZFP36L1, ZIC2, ZIC3, ZIC5, ZMYM1, ZMYM2, ZNF10, ZNF101, ZNF207, ZNF224, ZNF268, ZNF273, ZNF3, ZNF300, ZNF420, ZNF423, ZNF426, ZNF43, ZNF483, ZNF521, ZNF571, ZNF578, ZNF589, ZNF608, ZNF616, ZNF649, ZNF695, ZNF738, ZNF83, ZNF883, ZNF891, ZNF93, ZSCAN10, ZSWIM5, ZWILCH, ZWINT

Column: develop-150-201899-Dataset2.xlsx-CM_v_CP_CP_up-ext_gene
Caption: Click here for additional data file
Genes (1662): A2M, ABCA1, ABCC6, ABCG2, ABLIM1, ABO, ABRA, ACADL, ACADVL, ACKR3, ACOT7, ACOX2, ACSM3, ACTA2, ACTC1, ACTN2, ACTR1B, ACY1, ADAM19, ADAM33, ADAM8, ADAM9, ADAMTS1, ADAMTS12, ADAMTS15, ADAMTS16, ADAMTS18, ADAMTS19, ADAMTS2, ADAMTS6, ADAMTS9, ADAMTSL3, ADAMTSL4, ADAMTSL5, ADCY10, ADCY6, ADCY7, ADD3, ADGRA2, ADGRG6, ADGRL2, ADM2, ADRA1B, AFAP1L2, AFDN, AFF2, AFP, AGO4, AGPAT3, AGT, AHCYL1, AHNAK, AHR, AJM1, AJUBA, AK4, AKAP12, AKAP9, AKNA, AKR1B15, AKR1C1, AKR1D1, AKT3, ALAD, ALAS2, ALDH1A1, ALDH5A1, ALOX15, ALOX5, ALPG, ALPK3, AMBN, AMER2, AMN, AMOT, AMOTL2, AMY2B, ANK3, ANKRD1, ANKRD33B, ANKRD44, ANKS4B, ANKZF1, ANO6, ANTXR2, ANXA1, ANXA11, ANXA2, ANXA3, ANXA6, ANXA8, APELA, APLP2, APOA1, APOA2, APOB, APOC1, APOM, AQP1, AQP3, AQP4, ARAP2, ARFGAP1, ARFGAP3, ARG2, ARHGAP10, ARHGAP18, ARHGAP21, ARHGAP23, ARHGAP24, ARHGAP28, ARHGAP29, ARHGAP32, ARHGAP5, ARHGAP6, ARHGAP8, ARHGEF12, ARHGEF17, ARID5B, ARL4C, ARL4D, ARL6IP4, ARMCX3, ARPC2, ARRDC4, ASAP1, ASIC1, ASIC2, ASNS, ASPH, ATF3, ATG9B, ATP10D, ATP11A, ATP13A3, ATP1B1, ATP2A2, ATP2B1, ATP5F1C, ATP7B, ATRNL1, AXL, B4GALT1, B4GALT6, BACE1, BAMBI, BCAM, BCAR1, BCL2L1, BCL6, BCO1, BEND7, BICC1, BICD2, BIN1, BLTP1, BMF, BMP10, BMP2K, BMP4, BMP5, BMP6, BMPER, BNC1, BNC2, BOC, BPNT2, BPTF, BRI3, BST2, BTG1, C11orf96, C12orf75, C1QTNF6, C1orf105, C1orf21, C22orf23, C2orf72, C3, C3orf52, C3orf80, C7, CA3, CA4, CA5B, CAB39L, CACNG4, CALB2, CALCOCO1, CALD1, CAMK1G, CAMK2A, CAMK2D, CAMK2N1, CAMTA2, CAP2, CAPN2, CAPN3, CAPZB, CARS1, CASQ2, CAV2, CAVIN1, CBFA2T3, CBLN2, CCDC141, CCDC149, CCDC183, CCDC184, CCDC80, CCDC92, CCN1, CCN4, CCND2, CD151, CD200R1, CD244, CD248, CD300E, CD46, CD47, CD55, CD99, CD99L2, CDC42EP3, CDC50A, CDH10, CDH13, CDH3, CDH6, CDK14, CDK6, CDKL1, CDKN1A, CDKN1C, CDKN2B, CDX2, CEBPA, CEBPB, CEBPD, CELF4, CEMIP, CEMIP2, CEP162, CEP85L, CERS6, CFAP91, CFTR, CGA, CGB7, CGN, CHAC1, CHLSN, CHMP2A, CHRM2, CHST15, CHST3, CITED2, CLCN5, CLDN10, CLDN4, CLEC2L, CLIC5, CLIP1, CLIP4, CLK1, CLMN, CLMP, CLU, CMYA5, CNKSR2, CNN1, CNOT4, CNTN3, CNTN4, COBLL1, COG8, COL18A1, COL19A1, COL1A1, COL1A2, COL22A1, COL25A1, COL3A1, COL4A1, COL4A2, COL4A6, COL5A1, COL6A3, COLGALT2, COMMD7, COPZ2, CPEB4, CPED1, CPN1, CPNE4, CPSF4, CPZ, CRB2, CREB3L1, CREB3L2, CREB3L3, CREB5, CREBRF, CREG1, CRELD1, CRIM1, CRLS1, CRMP1, CRTC1, CRTC3, CRYZ, CSF1, CSF2RA, CSGALNACT1, CSPP1, CSRNP1, CSRP1, CSRP2, CTDSP1, CTDSPL, CTIF, CTNNA3, CTNND1, CTSB, CTSL, CUBN, CUEDC1, CUL7, CUL9, CXXC4, CYB561D1, CYB5D1, CYB5R1, CYBRD1, CYP2C19, CYP4A22, CYP4X1, CYSLTR2, DAAM2, DACT1, DACT2, DACT3, DAG1, DAZAP2, DCAF10, DCAF6, DCDC2, DCP1A, DDC, DDIT3, DDIT4, DDR2, DDRGK1, DENND1B, DENND2C, DENND4C, DEPDC1, DEPP1, DGKK, DGKZ, DHRS3, DIO2, DIXDC1, DKK1, DLK1, DLX2, DLX3, DLX5, DLX6, DMD, DMKN, DNAH10, DNAJB2, DNAJB4, DNAJB9, DNAJC13, DNAJC15, DNAJC6, DNASE1L1, DNM2, DNMBP, DOC2B, DOCK9, DOK4, DOK6, DOP1B, DPEP1, DPF3, DPP4, DPP7, DPYD, DPYS, DPYSL3, DRAM1, DRAM2, DSC2, DSC3, DSP, DST, DTX3L, DTX4, DUSP1, DUSP2, DUSP6, DUSP9, DVL3, DYM, DYNC1I1, DYNLT3, EBF4, EDEM1, EDEM3, EDN1, EDNRB, EEA1, EEF1A2, EFEMP1, EFEMP2, EFHD1, EFNA1, EFNB2, EGFR, EGR1, EHBP1L1, EHD1, EIF1, EIF1AY, EIF2AK1, EIF4A2, EIF4G1, ELAC2, ELAPOR2, ELF1, ELF3, ELF4, ELK3, EML6, EMP1, EMP2, ENDOD1, ENO3, ENOX1, ENPEP, ENTPD4, ENTREP2, EPAS1, EPB41L5, EPHA6, EPHA7, EPHB1, EPS15, EPS8L2, EPSTI1, ERAP1, ERN1, ERP27, ERRFI1, ESAM, ETHE1, EXD3, EXPH5, EXT1, EZR, F10, F2, F7, FAM107B, FAM114A1, FAM181B, FAM193B, FARP1, FAT1, FAT3, FAXDC2, FBN2, FBXL5, FBXO25, FBXO32, FBXO6, FBXW7, FBXW8, FCGRT, FECH, FERMT1, FGA, FGB, FGF10, FGF19, FGFR1, FGFR2, FGG, FIBIN, FIGN, FIGNL2, FILIP1, FILIP1L, FITM2, FLI1, FLNB, FLNC, FLRT2, FLRT3, FMO2, FMO4, FMO5, FN1, FNIP2, FOSL2, FOXA1, FOXF1, FOXK1, FOXO4, FOXP4, FRAS1, FREM1, FREM2, FRMD4A, FRMD4B, FRMD6, FRZB, FSTL1, FTCD, FTL, FURIN, FUT9, FZD4, FZD7, GAB2, GABRA2, GABRB1, GABRP, GADD45A, GADD45B, GALNT10, GALNT6, GAMT, GAS1, GAS6, GATA2, GATA3, GATA4, GATA5, GBE1, GCA, GCNT4, GDF15, GDF6, GDF7, GEMIN4, GET4, GGCX, GGT5, GHR, GIPR, GJB1, GJD2, GLB1, GLIS2, GLRA3, GLUD2, GLUL, GLYATL2, GLYCTK, GNG2, GOLGA3, GORASP2, GPC3, GPR155, GPR157, GPR87, GPRC5A, GPRC5C, GPRIN3, GRB14, GREB1L, GRHL1, GRHL2, GRIK1, GRIN2A, GRIP2, GSDMB, GSDME, GSN, GSTA1, GSTA2, GSTO1, GUCA1B, GUCY1A1, GUCY1A2, GXYLT2, HAAO, HABP2, HACD1, HAND1, HAND2, HAPLN1, HAPLN3, HCFC1R1, HCN4, HDAC5, HDLBP, HEBP1, HEG1, HELZ, HEPH, HERPUD1, HES4, HHEX, HHIP, HID1, HIF1A, HIPK3, HLA-DPA1, HLA-DPB1, HMCN2, HMGCS2, HMOX1, HNF1A, HNF1B, HNF4A, HNF4G, HNRNPC, HNRNPDL, HOPX, HOXA1, HOXB2, HOXB3, HOXB4, HOXB5, HOXB6, HOXB8, HOXC13, HPN, HPX, HS2ST1, HS3ST5, HSD11B1L, HSD17B11, HSFX2, HSPA2, HSPB7, HSPB8, HSPG2, ID2, IDH2, IDS, IER5, IER5L, IFRD1, IFT122, IGDCC3, IGF1, IGF2, IGFBP3, IGFBP5, IGFBP6, IGFBP7, IGSF1, IGSF10, IGSF3, IHH, IL17D, IL17RC, IL1A, IL6R, IL6ST, ILDR2, INCA1, INHBA, INPP5B, INPP5F, INPP5J, INTS6L, IP6K2, IQGAP2, IRF2BP2, IRS1, ISL1, ISX, ITGA2, ITGA8, ITGAV, ITGB3, ITGB6, ITGB8, ITLN2, ITPKA, ITPRID2, IVD, IVNS1ABP, JADE1, JDP2, JPH2, JUN, JUNB, JUP, KALRN, KANK1, KANK4, KAT2B, KCNAB3, KCNC3, KCND3, KCNH1, KCNH2, KCNIP4, KCNJ16, KCNJ4, KCNJ8, KCNK12, KCNK13, KCNMA1, KCNV1, KCTD12, KDELR2, KDELR3, KDM4B, KDM4C, KDM5B, KDM6A, KDM6B, KIAA0040, KIAA1217, KIAA1958, KIF12, KIF13B, KIF21A, KIF26B, KIF2A, KIFAP3, KITLG, KLB, KLF11, KLF12, KLF2, KLF3, KLF4, KLF5, KLF6, KLF9, KLHL31, KLK6, KMT2E, KPNA5, KRT18, KRT19, KRT7, KRT79, KRT8, LAMA1, LAMA5, LAMB1, LAMC1, LAMP2, LANCL3, LAYN, LCORL, LCP1, LDB3, LEF1, LEPROT, LGALS2, LGALS3, LGI2, LHFPL6, LHX8, LIFR, LIMK2, LITAF, LLGL2, LMCD1, LMNA, LMO4, LMOD1, LNPK, LNX1, LOC102723475, LONP2, LOXL2, LOXL4, LPCAT2, LPIN1, LPL, LRATD2, LRBA, LRCH1, LRCH2, LRFN1, LRP1, LRP1B, LRP2, LRRC1, LRRC32, LRRC3B, LRRK1, LRRK2, LRRN4, LRRTM1, LTBP3, LUM, LURAP1L, LY6E, LYPD2, LYPD6, MAB21L2, MACF1, MACROD1, MACROH2A1, MAF, MAGED2, MAGEH1, MAGEL2, MAGI1, MAMDC2, MAML2, MANBA, MAP1LC3C, MAP3K1, MAP3K12, MAP3K20, MAP3K8, MAPK14, MAPK4, MAPK8IP3, MARCHF6, MASP1, MAX, MBD2, MBNL2, MBNL3, MECOM, MED12L, MED13L, MED8, MEF2A, MEF2C, MEIS1, MEIS2, MEOX1, MEST, MET, METRNL, METTL21A, METTL24, MFGE8, MGST3, MICAL2, MID1, MINAR1, MME, MMP14, MMP2, MMP23B, MMP28, MOB3B, MORC4, MORN3, MPC2, MPP7, MPPE1, MPPED2, MPRIP, MPZL1, MRPL43, MSRB3, MST1, MSX1, MSX2, MTERF4, MTMR10, MTR, MTTP, MTURN, MTUS1, MUSTN1, MVP, MXI1, MXRA5, MXRA7, MXRA8, MYCL, MYH10, MYH6, MYH7, MYH9, MYL4, MYL7, MYO10, MYO15B, MYO18A, MYO1B, MYO1C, MYO1D, MYO1F, MYO5B, MYO9A, MYOF, MYOZ2, MYRF, NAA38, NAALAD2, NAB1, NABP1, NACA, NAV1, NAV2, NBEAL2, NBPF10, NCALD, NCOR2, NCR3LG1, NDNF, NDRG1, NDRG2, NEBL, NECTIN2, NECTIN4, NEDD4, NEDD4L, NEDD9, NEK7, NEURL1, NEURL1B, NEXN, NFE2L2, NHERF1, NHLRC3, NHSL3, NID1, NID2, NIPAL1, NIPAL3, NIPAL4, NIPSNAP2, NKX2-3, NKX2-5, NKX2-6, NKX3-1, NMUR1, NNAT, NNMT, NNT, NOG, NOTCH2NLA, NPDC1, NPEPPS, NPNT, NPPB, NPTXR, NPY, NR2F2, NR4A1, NRAP, NRP1, NRP2, NRTN, NSG1, NSMCE3, NT5C2, NTAQ1, NTM, NTPCR, NTRK2, NUAK1, NUAK2, NUMB, NXPH2, OAF, OCLN, ODAM, ODC1, OGFRL1, OIT3, ONECUT1, ONECUT2, OSBPL9, OVGP1, OVOL1, OVOL2, OXTR, P2RY6, P3H1, P4HA1, P4HA2, P4HTM, PABPC1, PACS1, PAG1, PAIP1, PALLD, PALM2AKAP2, PAM, PAMR1, PAPPA2, PAQR7, PAQR8, PARD3, PARD6B, PARM1, PARP6, PARVA, PATJ, PAWR, PBX1, PCDH15, PCDH17, PCDH7, PCDH9, PCED1A, PCOLCE, PCSK7, PCYT2, PDCD4, PDE3A, PDE4D, PDGFB, PDGFRA, PDGFRB, PDK1, PDK4, PDLIM2, PDX1, PDZK1, PDZRN3, PEA15, PEAR1, PELI2, PFKP, PGCKA1, PGGHG, PGM5, PGRMC2, PHC2, PHF24, PHGDH, PHKB, PHLDA1, PHLDA3, PHLDB2, PHLDB3, PHYKPL, PICALM, PIEZO1, PIK3CA, PIM1, PIN4, PIP4K2A, PIP4P2, PITX1, PITX2, PJA2, PKDCC, PKHD1L1, PKIA, PKNOX1, PKP2, PLA2G12B, PLA2G4A, PLAT, PLAU, PLCE1, PLCXD2, PLD1, PLEKHA2, PLEKHA7, PLEKHG3, PLEKHM3, PLG, PLK2, PLN, PLPP3, PLSCR3, PLSCR5, PLVAP, PMM1, PNPT1, PODXL, POFUT2, POGLUT3, POPDC1, POPDC2, POTEF, POTEI, POU6F1, PPARGC1A, PPIC, PPIP5K1, PPP1R15A, PPP3CC, PRDM6, PRELID2, PRKAB2, PRKCE, PRKCH, PRKN, PRMT2IP, PRNP, PRODH2, PROM1, PRR15, PRR5, PRRC2B, PRRX1, PRSS16, PRSS22, PRSS23, PRSS35, PRTG, PRXL2A, PSD4, PSG1, PSG4, PSG5, PSG6, PSG8, PSG9, PSPH, PSTPIP2, PTCH1, PTEN, PTGER4, PTGES, PTGIR, PTGR3, PTK2, PTK2B, PTP4A1, PTPA, PTPN21, PTPRC, PTPRD, PTPRE, PTPRF, PTPRM, PVR, PWWP2B, PXDC1, PXK, PYCR1, PYGM, PYGO1, QKI, RAB11FIP1, RAB11FIP3, RAB11FIP4, RAB25, RAB37, RAB4A, RABGEF1, RABL6, RAD50, RADX, RAP1A, RAP2C, RAPGEF5, RARB, RARRES2, RASA4, RASD1, RASEF, RASGRF2, RASSF6, RBFOX2, RBM24, RBM47, RBMS3, RBP4, RBP5, RBPMS, RC3H2, RCAN1, RCSD1, RECK, REEP6, RELN, REPIN1, REPS1, RERE, RETREG1, RFTN1, RFX6, RGL1, RGS2, RGS3, RGS4, RGS5, RHBG, RHOB, RHOBTB3, RHOD, RHOU, RIC1, RIMBP2, RIMS2, RIN2, RIPK4, RIPOR1, RIPOR3, RIPPLY3, RNASE1, RNF128, RNF167, RNF213, RNF217, RNF41, RNF43, RNH1, ROBO2, ROR1, RORA, RPL10A, RPL13A, RPL17, RPL18A, RPL21, RPL28, RPL31, RPL37, RPS3, RPS6KA3, RPS6KA5, RSPO2, RSPO3, RSRP1, RTL9, RTN2, RUBCNL, RUNX2, RUSC2, RUSF1, S100A10, S100A11, S100A13, S100A14, S100A16, S100A6, S1PR1, SACK1B, SAMD4A, SAMD5, SAR1B, SARS1, SAT1, SBF2, SBSPON, SCARA3, SCD5, SCHIP1, SCN7A, SCUBE1, SCUBE3, SDCBP2, SDK1, SEC24A, SEC31A, SELENOF, SELENOM, SELENOT, SEMA3C, SEMA3D, SEMA5A, SENP2, SEPTIN11, SEPTIN6, SEPTIN7, SEPTIN8, SEPTIN9, SERINC5, SERPINA1, SERPINB6, SERPINE1, SERPINF1, SERPINF2, SERPINH1, SESN3, SESTD1, SETD7, SFRP5, SGCG, SGPP1, SGPP2, SH2D4A, SH3BP4, SH3BP5, SH3GLB1, SH3KBP1, SH3PXD2A, SH3RF2, SH3YL1, SHANK2, SHC2, SHISA5, SHMT2, SIAE, SIDT2, SINHCAF, SIPA1L2, SIRAL2, SKP1, SKP2, SLA, SLC10A4, SLC12A4, SLC13A2, SLC13A5, SLC16A12, SLC16A6, SLC17A1, SLC18B1, SLC19A3, SLC1A1, SLC1A3, SLC1A4, SLC1A5, SLC22A23, SLC22A3, SLC23A3, SLC24A2, SLC25A30, SLC27A2, SLC2A10, SLC2A12, SLC2A13, SLC2A3, SLC30A1, SLC35B3, SLC35D1, SLC35D2, SLC35F5, SLC35F6, SLC37A3, SLC38A1, SLC39A4, SLC39A5, SLC3A2, SLC40A1, SLC46A1, SLC4A4, SLC5A7, SLC6A17, SLC6A4, SLC7A2, SLC7A3, SLC7A5, SLC7A7, SLC7A8, SLC8A1, SLC9A7, SLCO2A1, SLCO2B1, SLCO4C1, SLIT3, SMAD3, SMAD6, SMAD7, SMAD9, SMAGP, SMARCA2, SMARCD3, SMG8, SMIM10L2A, SMIM14, SMLR1, SMOC2, SMPD1, SMPX, SMTN, SMTNL2, SMYD1, SNCAIP, SNPH, SNRPN, SNTB1, SOAT2, SOD3, SORBS3, SOWAHA, SOWAHB, SOWAHC, SOX4, SOX6, SP3, SP8, SPAG16, SPARC, SPATA18, SPCS3, SPECC1, SPG7, SPHK1, SPIN4, SPIRE1, SPNS2, SPOPL, SPRY3, SPTAN1, SPTLC3, SPX, SRC, SRGAP1, SRGAP2C, SRRM1, SRSF9, SSH1, ST3GAL1, ST3GAL5, ST7, ST8SIA4, STAC, STAMBPL1, STAP2, STAT5A, STC2, STIMATE-MUSTN1, STK10, STOM, STS, STX11, STX12, STYK1, STYXL1, SUB1, SUCNR1, SUCO, SUGP2, SULF2, SV2C, SVEP1, SYDE2, SYNE1, SYNE2, SYNE3, SYNGR1, SYNPO, SYNPO2L, SYT10, SYT13, SYT7, SYTL5, TACC1, TACSTD2, TAF12, TAFA4, TANC2, TAX1BP3, TBC1D1, TBC1D3L, TBX1, TBX18, TBX2, TBX20, TBX3, TCF21, TCF4, TCIM, TDO2, TEAD1, TEAD3, TECRL, TENM3, TERF2IP, TES, TFAP2A, TFAP2B, TFCP2L1, TGFB2, TGFB3, TGFBI, TGFBR3, TGM1, TGM2, THAP7, THBS1, THBS3, THNSL2, TIAM2, TICAM1, TIMP3, TINCR, TINF2, TJP1, TJP2, TK2, TLCD4, TLE2, TLE5, TLN2, TM4SF1, TMC4, TMC7, TMCC3, TMCO1, TMEM106C, TMEM120B, TMEM135, TMEM141, TMEM150C, TMEM167B, TMEM185A, TMEM191B, TMEM191C, TMEM200B, TMEM254, TMEM263, TMEM38A, TMEM47, TMEM54, TMEM59L, TMEM86A, TMEM87A, TMEM88, TMEM8B, TMEM98, TMLHE, TMOD2, TMT1A, TNFAIP3, TNFRSF10B, TNFRSF12A, TNFRSF19, TNFRSF21, TNFSF15, TNNI1, TNNT2, TNRC18, TNS3, TNXB, TOM1L2, TOR4A, TP63, TPM1, TPPP3, TPT1, TRAK1, TRIB1, TRIB3, TRIM14, TRIM25, TRIM58, TRIM73, TRIM8, TRIML2, TRPM4, TRPV2, TRPV6, TSEN15, TSHZ3, TSLP, TSPAN15, TTC3, TTN, TTR, TTYH2, TUB, TUBB4A, TUBB6, TUFT1, TXNIP, TYRO3, TYRP1, UACA, UBA7, UBALD2, UBASH3B, UBE2D2, UBE2H, UBE2J1, UBE2Q2, UBE2QL1, UBE2T, UGT2B11, UGT3A1, UGT3A2, UNC45B, UNC5B, UNC5C, UNKL, UPK2, UPK3A, UQCC1, UQCRH, USP30, USP43, USP53, UTRN, UTY, VAPA, VASH1, VAT1L, VCAN, VEGFC, VGLL1, VIL1, VIM, VIT, VMP1, VSIR, VTCN1, VTN, VWA2, VWA5A, WASF1, WDR13, WDR26, WDR75, WDSUB1, WFIKKN1, WIPF1, WIPF3, WNK1, WNT11, WNT4, WNT6, WSB1, WT1, WWC3, WWTR1, XAGE2, XIRP1, XKR4, XPNPEP1, YIPF2, YPEL2, YPEL3, YWHAB, ZBED11, ZBED3, ZBED6, ZBTB16, ZBTB20, ZC3H12C, ZC4H2, ZCCHC24, ZDHHC9, ZFHX3, ZFP36, ZFPM2, ZHX1, ZMAT3, ZMYND11, ZNF124, ZNF266, ZNF362, ZNF445, ZNF467, ZNF503, ZNF552, ZNF626, ZNF641, ZNF675, ZNF697, ZNF703, ZNF704, ZNF706, ZNF750, ZNF764, ZNF765, ZNF800, ZNF862, ZNF91, ZXDC
